Paper: PMC7934233 (part 2 of 5)
Gene lists read by software from the paper's tables and supplementary files (Rummagene). Names were converted to human gene symbols, whatever the organism studied; row order is not kept.

Column: 13059_2021_2293_MOESM4_ESM.xlsx-DE_Fibroblast_TUBA1Bhi_DCNlo-genes
Caption: cell type-specific eQTLs in an unbiased manner, we generated scRNA-seq expression profiles of 83,985 cells—6**4**  Additional file 4: Table S3. Differentially expressed genes in specific fibroblast types
Genes (1997): FBXW5, CIB1, UBL3, MED10, CDIPT, LLPH, RRBP1, CAPZB, TEX264, EMG1, GPNMB, SMIM29, MRPS23, MRPS34, BOD1, UBE2D2, EWSR1, ARPC1B, RAB9A, JOSD2, STRAP, NCBP2AS2, FLNC, PBDC1, COA1, RBM25, NOP10, TXNL4A, MANF, IPO5, NOB1, TMEM47, OST4, METTL26, ATP6V1G1, TOP1, RAB18, EIF3B, YIPF5, MZT2B, FAM120A, TOMM20, POP4, TMEM208, THBS2, TMEM9B, PPIA, SYF2, PPA1, PHACTR2, ANPEP, STMN1, CREB3L1, MRPL21, SMIM30, EIF3M, ABCF1, PRMT1, MPV17, RHOG, GSN, TMEM256, TIMM9, ANP32B, GLRX2, TK1, COPS8, TCF25, FST, MMP3, MRPS7, HERPUD1, PYCARD, MRPS12, MPC1, TIPRL, SMIM12, FAM114A1, QPRT, RSRC2, SMIM26, LRP1, HDAC2, GBE1, CTSA, PRR13, PGLS, NDUFB3, SCARB2, HNRNPF, SNW1, TIMMDC1, AK5, C12orf57, LSM10, CDK2AP2, DDR2, COX20, ACOT7, RBMS1, ROMO1, NDUFA5, PSMD14, STK17A, CENPF, SDF4, UBE2B, SEC31A, STMP1, HP1BP3, COQ4, ERGIC3, MYO1C, PSMD4, SUMO3, UBE2I, ZDHHC3, PHLDA1, ATXN10, MTLN, SLC25A39, MRPS33, CBR1, ATP5MC3, PHAX, SF3B5, TRAM1, DNAJB6, PAICS, NUDT2, YWHAH, HMGB2, COMMD4, UFM1, CD109, PSMD12, TBCB, TSPO, BOLA3, CTNNAL1, URM1, CLEC11A, UBB, MRPL43, UPF3A, MRPS18C, HNRNPA0, CAVIN1, NPDC1, SEC22C, PRELID1, ECI2, ANXA4, SYNCRIP, ENPP2, TUBB, LARP7, VPS28, SOD1, MCFD2, DYNC2I2, FTL, PPP1R12A, GRINA, PDIA6, TRIAP1, SLC3A2, CARD19, NSMCE1, ARF3, NPM3, EVA1B, RAD23B, FGF5, NDUFA12, RGCC, SUPT16H, CAV1, AGPAT2, GADD45A, NUTF2, ILF3, CHID1, CALD1, UCHL3, COMMD3, C1orf122, EDF1, LAMTOR2, NAE1, IMP4, PPP1CC, TADA3, EIF2S2, CCT3, XRCC5, S100A4, MPC2, ATP5MC2, DNTTIP1, SHC1, SPCS3, ARPC5L, PSMD6, SNX2, ARL2, PON2, FAAP20, CHMP3, MIEN1, TSSC4, HEXA, UQCC3, NCBP2, RBCK1, ECM1, POLR1D, LGALS1, ZNHIT3, ENO1, COMMD6, HCFC1R1, NFU1, MYL12B, FRMD6, SUB1, EMP1, COL6A3, S100A6, RBM17, NDUFA13, CLPP, VMP1, TMEM141, APEX1, GOLGB1, CSTB, ACOT13, TMSB4X, DEK, CAP1, PRRC2C, SH3BGRL, ARID4B, HNRNPA3, SNRPF, CNN2, NDUFB1, MGAT1, VDAC1, TNFRSF1A, MINDY2, ZNF32, WDR1, MRPL40, IRAK1, BCLAF1, FBL, PDIA4, TRA2B, PLPP3, RCAN2, TNFRSF11B, POLR2L, PFN1, EMILIN1, SWI5, LOXL1, CUTA, FIP1L1, LMAN1, HNRNPA1, VAPA, ACTR3, COL6A2, GPX8, EIF3I, LUM, PEA15, PCMT1, NELFE, MRPL34, CISD3, YBX1, TNFRSF12A, KHDRBS1, MRPL37, MTIF3, RALA, RGS10, CDC42, FBXO7, COX14, EIF4EBP1, UTP11, HEBP2, SAP18, SELENOM, PABPC1, CCN5, PTP4A2, CAST, ROCK1, EIF5A, BAZ1B, MVB12A, DST, LSM7, WDR18, FEZ1, PFDN5, SNRPB2, WIPI2, CFL2, ADRM1, BAD, MRPL41, TMOD3, RCN2, ARHGDIA, HTATSF1, PAFAH1B3, COMT, UBE2N, SOCS3, ABHD14B, LSM5, GOLGA2, CYB5A, CDC37, PRPF8, SMIM15, C1QBP, PAPOLA, SRP19, VBP1, DYNLL1, NDUFV1, UBE2F, ARPC5, LPXN, TARS1, KDELR2, KIF5B, TMED9, TSC22D4, U2AF1, MRPL3, EPRS1, SET, ZNRD2, LSM2, RAB31, TRIOBP, HSPA5, PRPF31, ADK, DCTN6, CTHRC1, SNAI2, SSB, GNG11, VCL, IDI1, TMEM14B, HMGB1, EAPP, CSDE1, PPP1R18, BLVRB, EIF1AX, THRAP3, EIF4G2, ATP2B1, MYADM, THY1, SNRPE, TPM3, SERINC1, SELENOW, MCUB, COL8A1, EEF1B2, PPP1R7, LRP10, CD47, FOSL1, EIF4A1, LAMP1, FSCN1, TRAPPC3, NDUFAF8, MPST, DRAM1, SGCE, IGFBP3, HIGD2A, ATP5MJ, HEBP1, GLIPR1, ZBTB38, CCDC80, G3BP1, MAP7D1, PTX3, CHCHD3, GSPT1, TUFM, CMTM6, PCID2, ORMDL1, PTRH1, CCNL1, MRPS26, FHL1, FKBP10, SNX7, POLR2H, ATP6V1E1, UQCRH, PRSS23, DYNLRB1, AP1S1, TMEM50A, SMAP1, PHLDA3, MVD, MSMO1, ADISSP, NT5C, ATP1B3, P4HB, UXT, CD2BP2, EMC6, EMD, FUS, NDUFA6, MORF4L2, MLF2, IQGAP1, BIRC5, COX16, BLOC1S4, TIMP1, MRPL36, COL6A1, YIF1B, RAB7A, CHCHD1, TERF2IP, SKIC8, TGFBI, GTF3C6, RBM39, DNAJC7, UBL5, CLNS1A, BNIP3L, TMEM126B, ATP5F1C, ITPA, TRAPPC4, ZFR, POLR3GL, VAT1, JUNB, SEC11A, KARS1, NUDT1, MMP2, ETFB, VPS25, EIF3L, GIPC1, EFEMP2, MFAP5, MED28, DKK3, RAB10, IMP3, NSFL1C, MRPL23, LAMA4, ERGIC1, CDKN1A, SEC62, CFAP36, SUCLG1, DPH3, RAD23A, BUD23, GADD45B, SCP2, PTGES2, C6orf89, HNRNPM, IL6ST, CIRBP, LACTB, BRK1, RILPL2, ACTN1, SSR4, ELOB, PNISR, AP2M1, PSG5, TTC3, LARS1, ACAA2, DHX9, MRPL12, TAF9, PAM, PRKDC, LOX, ITM2C, TMEM123, CYB5R3, NDUFV2, BAG2, PTGR1, FBLN1, NUDC, NOP56, ZFP36, DNAJC15, MRFAP1, MRPL27, PMP22, HIF1A, PCBP1, FUCA2, RANBP1, ASAH1, NAA10, TIMM10, MRPL51, TUSC3, POLDIP2, COMMD1, ID1, MMP24OS, TOMM22, SF3B1, ZDHHC12, MAP4, NCOR1, RBM42, PNN, SURF4, OXA1L, ARMCX1, COX8A, MXD4, WDR13, MAP1A, SRRM2, PDAP1, RAN, EEA1, TUBGCP2, UROS, TUBA1B, PSMA1, YBX3, PKM, GLRX5, NIFK, RNF213, PSAP, TAOK3, TCEAL4, CLIC4, PSENEN, HLA-E, KDELR1, SYNGR1, TOMM40, PYURF, RSRC1, DPM1, HSPA9, NEU1, FAM174C, NDUFA11, OS9, COL1A2, COTL1, RTN4, SSR3, CRYAB, DNAJA1, MRPL13, NACA, SSR2, SLC9D1, PRAF2, BBX, MYL6B, STING1, SMS, PDLIM1, BRMS1, RAB4A, SIVA1, TMEM248, SPCS1, ZNF511, TUBA1A, SPATS2L, PLIN3, FDPS, S100A3, DSTN, RDX, CNPY2, PRDX3, MYOF, CAVIN3, DUT, UAP1, MRPS14, ACAT2, GPX1, S100A10, NAGK, MSN, ITM2B, TMEM126A, EIF2S1, LAMP2, TMSB10, SRP14, PPP4C, GNAS, SPG21, ZMAT2, SEC61A1, MRPL52, CYCS, DBNL, CMC2, LAMC1, CEP15, ARID5B, TP53I3, EIF3H, SRSF3, NDUFS7, PDZD11, COX6A1, IGFBP7, MKKS, RTRAF, NDUFB2, SRP72, NDUFS6, SELENOS, GNPDA1, RNF181, GPAA1, NFE2L2, SAT1, ETHE1, RHEB, DCTN3, HAGH, CCNQ, XRCC6, NT5E, HECTD1, BMERB1, EI24, COPS6, PSMD3, HMGN1, CAPN2, ECH1, CALM3, RIC8A, PSME1, DUSP1, KDSR, LTBR, FLYWCH2, TCEAL9, MRPS10, APPL1, TCF4, MICOS10, SEC61B, PPP2CA, RTL8A, MYL12A, TSR3, PGK1, PHB1, NUBP2, TXNL1, CCT4, PDCD2, PRKRA, BBLN, DCUN1D5, TRIR, BAX, H2AZ2, PNRC1, PSME2, CETN2, CCN2, CTTN, PPIE, LRPAP1, FLOT1, CXCL12, COPS4, SPTBN1, AXL, PSMA4, EXOSC1, UBE2Q2, TXNRD1, CTNNA1, SRP9, TMED3, PPP1CA, TGIF1, SLC16A3, DDX1, NQO1, CHMP5, CTSB, AEBP1, NPM1, GTF2A2, GSTK1, MCUR1, IFT43, EMC4, NUCB1, FKBP11, NTPCR, METTL23, TPI1, TLN1, CCDC124, GSTM3, ELAVL1, ITGBL1, SEC63, DDB1, H2BC12, ADAM9, JAK1, ARCN1, NDUFC2, TXNDC12, HLA-C, HNRNPAB, TIMM17A, APLP2, ELOVL1, TIMP2, SVBP, PLEC, LY6E, HNRNPA2B1, LUC7L3, SAR1B, CACYBP, TMEM14C, GTF2F2, RNASEH1, SMC3, TMEM59, TRIP6, RAC1, HIKESHI, LAPTM4A, SNU13, GNB2, SNRPB, SQSTM1, ANXA2, RHOC, LDHA, JPT1, GSTP1, PSMC2, TM9SF3, OPTN, ADSL, POLR2F, EIF5B, VDAC3, TIMM50, EIF1, TSEN34, ZC3H15, GFUS, HPS1, CALR, CBX3, ATP5PB, CHCHD10, IMPDH2, TMBIM6, LMO7, ANXA11, MSRB2, VDAC2, COA4, WDR83OS, STX8, CDC42EP3, SDHA, MRPL24, BCL7C, SHMT2, FDX1, FOS, LAGE3, DTD1, TMEM119, COX7C, BCKDK, EBP, PFDN2, SLC35B2, RALBP1, MAGED2, DUSP14, COX5B, ARHGAP18, ANAPC16, DCN, ARMCX3, CARHSP1, PSMG2, USE1, PSMG3, RAB1A, TBCA, RNH1, DAP3, DLC1, UBXN6, TPD52L2, DAD1, CLTA, TAF7, ARF6, AAMDC, NOL7, MZT2A, SH3KBP1, NAPA, SELENOK, IFT20, NUCB2, CMPK1, CHD4, PAK2, PDHB, MRPL19, NDUFS4, TXNDC9, SSRP1, SLC25A11, MIDN, ID3, SNX6, MICOS13, BCAP31, SRI, COPB2, FIBP, RAB5IF, MPLKIP, DKK1, KCNMA1, NME1, GRSF1, LDLR, SERPINE1, PRRX2, MAP4K4, TAGLN2, MGST3, ATP6V0E1, EIF3E, LRRC59, PRADC1, MRPS18B, ACTR2, SRSF2, HNRNPDL, PSMD2, ATP5MG, PTGES3, EIF6, CD151, CD9, NUDT22, UQCR10, DDX46, PHF14, HEXB, PIN4, PPP1R11, SNX3, PSMG1, GTF3A, EBNA1BP2, ZNF580, LUZP1, PTPN11, CD44, TPT1, DDRGK1, WASF2, RTCA, IAH1, RBM8A, DNAJB11, KRCC1, AK2, TRAPPC2L, UBE2A, PARP1, ENY2, ZNF106, SRSF9, GGH, DPP7, ERI3, CYSTM1, POLE4, ANAPC13, RALY, TMEM205, MAP1LC3B, CCNDBP1, CKLF, TGFB1I1, SNAP29, DERA, FIS1, GAS6, MYL9, AKR1B1, PSMD1, CHLSN, SSNA1, FAU, ANAPC5, TMEM14A, MESD, COX6C, TGFB1, TEN1, HNRNPK, ORMDL2, SNRPD1, TMEM219, UBC, OSTC, FKBP2, ATP5F1B, CEBPB, CLIP1, MEA1, UGP2, ODC1, POLR2G, EIF1B, SLC25A1, PDCD6IP, NDUFA2, ANKRD28, SNRPC, RPN2, AP1S2, ARPC1A, CALHM2, TPM1, PDGFRB, PSMD11, BRD4, MTCH2, BTF3L4, COX7A2L, MIMS2, COL3A1, SON, ACP1, OLA1, IDH3B, CAV2, CWC15, BAZ1A, HIBADH, CCN1, TIMP3, GCLM, MRPL17, TYMS, NOSIP, NDUFB9, GLO1, DDX18, GTF2H5, ALDH9A1, PA2G4, FHL2, ODF2L, FGF7, RABAC1, UBE2J2, SMARCA4, ECHDC1, SAE1, TUSC2, NTAN1, CHMP1B, GPX4, TPGS1, PRXL2C, CXXC5, HSPD1, PCBP2, CEMIP, CCBE1, NEK6, ARLN, SYPL1, CKAP4, CLTB, C12orf75, HADHA, AAMP, SWAP70, POP7, H3-3B, CEBPD, CHPT1, EMC3, SRA1, PGRMC1, PSMB2, CD68, RUVBL1, SPHK1, TPM4, SCAND1, PSMG4, CDC123, RTF2, ARF5, AKAP12, TMEM243, NAP1L4, ANKRD12, PEPD, CZIB, AP2S1, UQCRC1, AKR1A1, BASP1, ST6GALNAC6, SLBP, PLD3, ARHGAP29, DESI1, ECE1, TXNDC15, ACBD6, UBE2V2, SERINC3, HIGD1A, EMC7, TAGLN, HSP90AA1, FXR1, MED8, SND1, NDUFA10, PSMB9, CARS2, RRAGA, CCT8, NDUFA8, NSA2, TMEM165, COPS5, SOD2, PRDX6, CNBP, GGNBP2, HSD3B7, SMIM11, C1R, H2AJ, HMG20B, CINP, ATRAID, EGR1, MLEC, G6PD, DYNLT1, HLA-A, SF3B2, MOB1A, PSMB5, LAMTOR4, RTF1, HSPB1, RACK1, SRSF4, ERG28, MMP1, DSEL, TBX3, STUB1, H1-2, FSTL1, FAM229B, POMP, MRPS21, GLRX, TRAPPC1, IDH3G, TUBG1, CYBRD1, ZNHIT1, PSMF1, NAA20, SERPINB1, LSS, NUDT5, SNF8, DHRS7, ST13, GNAI2, TIAL1, SAR1A, CERCAM, SP100, BEX3, PPCS, ARF1, MRGPRF, TAX1BP3, IFITM3, DCXR, ATP5MC1, SUCLG2, RBPMS, OSER1, PPM1G, SORBS3, SLIT2, COPS9, SEC13, SPTSSA, TUBB6, ZFP36L2, ROCK2, WASHC3, NUCLEOLIN, LSM6, PCLAF, MRPL15, CCDC25, MRPS25, DNAJC8, SMARCB1, BCAP29, SDCBP, FAM162A, TOMM7, COX6B1, FASTK, CENPW, RNASEH2C, CNIH1, PTTG1IP, TMEM160, SERPINE2, RGMB, FN1, NIBAN2, RBM3, KDELR3, STAU1, UQCRQ, B2M, RTN3, COXFA4, MT2A, LPP, PDXK, SRPX, CTSZ, PDIA3, CKS2, ATF4, RRAS2, VPS29, COX5A, RSL24D1, HSPB3, PMF1, GNG5, NDUFS3, ZBED11, ZNF428, VGLL3, IER3, PRPF40A, MGST1, HOMER3, SAT2, HNRNPD, ATP5PO, COLEC12, IK, NUDT3, AURKAIP1, NDUFS8, RBBP7, FBLN2, RAB3B, FTH1, CD81, SDHC, CHMP4A, IFI16, MACF1, KPNB1, NT5C3B, POLR2E, ATP2B4, TCEAL8, NPC2, EMX2, LSM3, YWHAQ, PTRHD1, DDOST, ETFA, CMC1, ATP5ME, EVA1A, ARL3, PTMS, OXLD1, SHKBP1, SMIM20, SUPT4H1, SERPINF1, COPZ1, ALKBH7, HADHB, SLFN5, DRAP1, AKAP9, PSMD13, PSMC5, BRD2, SNRNP70, NDUFB6, SURF1, DTYMK, RSRP1, RTCB, JTB, VTI1B, SCCPDH, SLX9, LAMTOR5, MRPS16, OSBPL8, STOML2, HNRNPU, NDUFB5, IFRD2, ADH5, CTSL, MRPL14, C9orf78, EIF3A, NDFIP1, XBP1, NBEAL1, PSMB3, DDX39A, CCT2, PSMB6, CAMTA1, ATP5IF1, CALM1, MVP, SSR1, NOP53, CHMP2A, CCT5, ACTB, MAP2K2, THBS1, MRPL22, PLPP1, JAGN1, HTRA1, ETF1, VKORC1, TXNDC17, CLMP, WDR45, COX7A1, PXMP2, BTG1, RBMX, SPAG9, ATG101, MRPL11, CLDN11, SDC2, MAPKAP1, SH2D4A, MCRIP2, CAMLG, ARL6IP4, SNRPD3, AGTRAP, ANXA6, RTL8C, SCD, SNX9, BLOC1S2, RPN1, SRRM1, MALSU1, DTWD1, ATP6AP2, SPON2, ZEB1, SGCB, METTL5, ATP5F1D, PPIG, PTTG1, GOLGA4, SLC25A3, HTATIP2, UBE2K, CCDC59, CNN3, MAGOH, COPS3, TECR, CORO1B, DCBLD2, TAX1BP1, ADI1, DAP, PSMC4, RARS1, PSMD8, ITGB1BP1, TPBG, MORN2, EGLN2, ERCC1, AOPEP, NUDT21, PSMB1, MDH1, FCGRT, NR1H2, ERH, MACROH2A1, RHOBTB3, SERF2, COA8, KRT10, ZFYVE21, ACTG1, GSTO1, CST3, FADS1, USP16, TRIP11, CAPZA2, GOLIM4, HACD1, RABL6, TMEM147, MAD2L2, TIMM17B, MBOAT7, CD320, SLC52A2, DNMT1, TMCO1, CBX5, TCP1, MRPL57, ANAPC11, IFI27L2, NQO2, MEAF6, MOXD1, UQCRB, EIF3D, NUPR1, DDX5, DAB2, SKP1, ATP5MF, RHOA, EEF1E1, RNF115, COMMD7, CHCHD5, COPE, AP3D1, ATP6V1F, PDLIM2, PARVB, DYNC1H1, RECK, GAPDH, ZNF207, ILK, FAM177A1, EPS8, SNRPA1, PSMA7, JUN, PMM1, PARVA, ERLEC1, HLA-B, RER1, FBLN5, ECHS1, PCNA, PPFIBP1, EIF4A3, TFDP1, ZFAND5, DNAJC1, SDF2, CYC1, LMNA, FASN, SFPQ, NNMT, DDX17, TUBB4B, TM2D3, MRPL54, ATP2A2, ISCU, YTHDF2, OLFML3, FUNDC2, PHLDA2, WIPI1, MYDGF, SH3GL1, TWF2, MRPL16, UBA1, CD63, COA3, NRBP1, HSPE1, TKT, FBN1, CCND1, PDCD5, CCDC12, VASN, YIPF3, EIF2AK4, MYL6, NDUFAB1, SELENOH, PIH1D1, TSG101, DUSP23, REX1BD, BTF3, ATOX1, PSMA3, REEP3, PGP, EMP3, CCT6A, MRPL58, MGAT4B, MAP1B, FILIP1L, TMEM134, STOM, CRELD2, BUB3, SZRD1, CREB3, MTDH, BZW1, CIBAR1, LYRM4, PHYH, TM2D2, NFIX, RNPS1, RNF7, UFD1, DEGS1, CCT7, PSMC3, HNRNPC, VIM, UQCRFS1, ATP6V1D, FKBP1A, AK1, EMP2, TMED1, NFIC, ID2, PUF60, COPB1, OSTF1, CSNK2B, PTMA, UBE2L3, KLHDC2, MYC, NDUFAF3, CHURC1, SHISA5, COL12A1, UQCC2, DPM2, SRSF7, RSF1, DDAH2, SNAPIN, IGFBP6, ARL16, ACTN4, SDF2L1, SRM, COPA, SPART, CALU, EXOSC7, MGLL, GREM2, MAF1, PDCD6, SPARC, BABAM1, NRDC, MATR3, MRC2, TRAM2, COL1A1, PDLIM7, COX4I1, NUCKS1, BLVRA, POLD2, RND3, PAFAH1B1, MXRA8, HNRNPUL1, SLC38A2, STXBP6, EIF5, NDUFB10, CCSER2, SLC25A6, CLTC, BCAS2, DBI, TXN2, RSU1, IGBP1, PABPC4, THOC7, EEF1D, IFITM2, BZW2, DDX24, SH3GLB1, PERP, PLP2, CFL1, OAZ1, GLRX3, TFG, ADM, NTMT1, ANGPTL2, DERL2, NAP1L1, EEF1A1, MORF4L1, MTPN, H2AZ1, VAMP5, EIF4G1, NENF, CDC42EP2, EBPL, HSP90AB1, DHX29, FDFT1, SARAF, TSPAN5, LAMTOR1, RBX1, GNB1, EEF2, PARK7, PWP1, SLTM, SERP1, HMOX2, EIF4A2, CRTAP, SMDT1, MPZL1, BLOC1S1, ITGB5, CYBA, AIP, EIF4H, IFNGR2, PSMB7, DAZAP2, TUBB2A, HSBP1, VCP, TMEM106C, SCPEP1, GRB2, NHP2, TIMCC, SERPINB6, COA6, POLR2K, LEPROT, MSRB3, IFT25, SMPD1, DCTD, MPG, SLC25A5, STC2, RAB11A, IKBIP, RRAGC, MAP2K3, TMEM18, TAF12, CCDC167, ALDOA, MTCH1, SNRPG, MRPL28, NME4, MYH9, TRMT112, CISD1, ZC3H13, CD248, UACA, MYLK, LARP1, VCAN, SLIT3, PLEKHO1, BAG1, RCN3, PHPT1, ERP29, HSPA4, MAP3K20, EHBP1, AHSA1, PIN1, AKR1C3, CSNK1A1, UBE2R2, CNIH4, DDX21, DPP4, POLR2J, PSMB8, PSMD7, CCDC50, HNRNPR, DCAF6, MRPL47, MPRIP, U2SURP, DYNC1LI2, C19orf53, POLD4, HMGA1, NEDD8, HDAC1, UBA52, ITGAE, CRIP2, EHD2, ATP5F1E, IGFBP4, SERPINH1, DNAJC19, APMAP, TMEM167A, SIGIRR, TMEM98, UCHL1, GADD45GIP1, RNF11, AP3S1, DFFA, MDK, AKR1C1, ERGIC2, UFC1, SUGT1, MFF, PTGIS, SMC4, MRPL20, CBX1, CTSC, PLIN2, KIF1B, YWHAB, HMGN3, PMPCB, CTSK, PXDN, SNRNP25, MDH2, INSIG1, S100A16, TSPAN4, CDKN3, RAB13, TAF1D, PCYOX1, ANXA5, N4BP2L2, CIAO2B, TMEM230, MED4, APRT, GLMP, VPS35, LHFPL6, MRPL9, WTAP, RRP7A, TPM2, CHMP2B, OAT, TOR1A, MRPS15, MRPS5, SPCS2, LARP6, SLC35B1, GNAI3, SEPHS2, CD99, KPNA2, PSMC6, TMEM11, UBXN1, TNC, ITGB1, PRKAR2A, TMED2, MCTS1, FEZ2, LGALS3, MARCKS, ASPH, LTAP1, SYAP1, CCDC107, GSTT1, CCNI, ACTR1A, NDUFA1, HSP90B1, ANXA7, PLGRKT, ARGLU1, PIGT, PRKAR1A, ILF2, LITAF, ARL6IP5, YWHAE, TCEA1, GRHPR, YIF1A, ABRACL, TMEM258, BRI3, NDUFA9, GUK1, POP5, METTL9, FOSB, HINT1, BANF1, HACD3, TALDO1, RWDD1, PPP1R15A, RAD21, CORO1C, ATRX, NANS, GREM1, PLEKHJ1, PRDX5, EIF3F, BAALC, NICOL1, ADIRF, NR3C1, SQLE, EIF3K, MRPL18, CLIC1, ATG3, FKBP3, CHTOP, CCDC34, GRPEL1, ARPC3, S100A13, GABARAPL2, UBE2E3, C1S, FLNA, TUBA1C, CTSD, DYNLT3, EID1, DHRS4L2, CAPG, TANK, SDHB, DPY30, ISOC2, HMOX1, SSBP1, SUMO1, PKIG, LAYN, MRPL4, HRAS, RUVBL2, PPIC, CCDC90B, SLIRP, HDGF, NBL1, PODXL, SSU72, LRRFIP1, EIF4B, TXN, CITED2, PLAUR, MMP14, NRN1, HINT2, ARPC2, GYPC, RPAIN, FKBP8, MMAB, IER2, GRN, GPC1, BUD31, CNPY3, YWHAZ, CCM2, ANXA1, NME3, VAMP3, CLEC2B, TPR, DNPH1, ISCA2, PFDN1, MT1E, VPS26A, ANAPC15, GLT8D1, SH3BGRL3, ZFP36L1, UBE2D3, TCEAL3, SMARCA5, SMIM14, PSMA5, RAP1A, RPA3, PMVK, PHF5A, ATP6V0B, STX4, CCDC85B, MYG1, CUEDC2, MTX2, OSR2, CTDSP2, EIF2A, LAMB1, LSM4, UBE2L6, NAA38, EIF3G, SRSF11, DEF8, AKT1S1, STK25, TRIM28, APP, SAC3D1, HDLBP, TMA7, CCNG1, FAM20C, ACTA2, HSPA8, ZDHHC4, NUDCD2, HNRNPH3, EMC8, ARL1, MRPS11, CHPF, RBPJ, REV3L, SERBP1, ELOC, PCBD1, DGCR6L, RAB32, UROD, COPRS, FLII, ARPC4, ACTR10, HSD17B10, TMEM179B, PPDPF, KANK2, ISG15, C1orf21, MCL1, HARS1, CALM2, ACADVL, PRDX1, AHNAK2, NFKBIA, SUMO2, COX17, SMIM19, PPP1R14B, ATP5F1A, CBR3, PSIP1

Column: 13059_2021_2293_MOESM4_ESM.xlsx-DE_Fibroblast_CD9hi_FTLlo-genes
Genes (1749): LGALS3, SERPINF1, RAB7A, NDUFAF8, PTTG1, TSG101, EEA1, SLC35B1, NICOL1, GTF2H5, UBE2N, HNRNPF, PSMD2, COPB1, ARLN, LAYN, SERPINB6, COXFA4, PDIA4, SMIM20, RALA, SMPD1, PSMA7, ZNHIT1, SELENOT, LARS1, MRPS21, POLE4, VPS28, NDUFS6, SRI, GRN, AP1S1, CAPNS1, H2AZ2, AK5, COX7A2L, VCL, SSRP1, AKR7A2, DYNLRB1, PHF14, HNRNPAB, POLR1D, NDUFB6, SRP9, PSMG2, PCBP2, ANTKMT, MRPS18B, PTS, RACK1, CYCS, PBDC1, ENG, NECAP2, NAA10, ATP6V0E1, MMP1, TIMP3, HINT1, OSTC, PRAF2, THBS2, ATP1B3, H2AJ, H2AZ1, HDAC1, CCDC12, CD99, SHKBP1, COX17, NRDC, UBB, TNC, CTSZ, REXO2, MTCH1, MAGED1, GNAI2, KTN1, NAPA, LAMA4, SPCS2, UCHL1, CHD4, ATP6V1F, ARF6, UFD1, GLMP, ERGIC1, CAV2, FILIP1L, ARL16, ROCK1, FAU, BZW2, RPN2, IER3, PHF5A, CDK2AP2, CCNQ, HNRNPUL1, FBL, VAMP3, ACTR10, PIN4, CAVIN3, SHC1, DUSP23, GLG1, LAMTOR4, EEF2, SNRPB, GDI2, SEC63, H1-2, RAB5IF, YWHAZ, PRPF31, APH1A, SNRPF, NBL1, GSPT1, ASPH, PSMD11, POP7, DEF8, MAP1LC3B, KDELR1, CNN3, BASP1, ZEB1, POP5, TOMM40, COL1A2, SLC16A3, PPP1R11, MRPL23, LARP1, ACTG1, COX14, ST6GALNAC6, RER1, SLC25A1, TARS1, CDK4, IGFBP6, MCUB, S100A6, RWDD1, COX8A, PARVA, VCAN, RABAC1, IGBP1, UBA52, DAZAP2, EIF4G2, MCTS1, PLPP3, WTAP, LIMA1, AXL, UBE2V2, TIMP1, PSMC4, TALDO1, TM2D2, PSMB9, PPP1CC, RUVBL2, SLFN5, EMG1, DDX39A, CCDC124, CHMP4A, SSBP1, ENY2, ATP6V0B, OAT, ARPC3, SMIM7, MIMS2, NUDC, UBE2D3, DCTD, PHPT1, NOP53, UQCRC2, TXNDC12, PPP1R12A, SLC25A11, EVA1B, CLPP, ZFP36, MYO1C, NAGK, UROS, PHLDA3, MDK, ENPP2, FASTK, ITM2C, ARF1, MAF1, SSR3, MLEC, SH3GLB1, MAGOH, PRDX2, CRYAB, HEXB, RAB32, ANXA6, PRKAR2A, JPT1, ITGB5, TMEM219, H2BC12, SELENOK, SERBP1, PSMG3, TIMM17A, MRPL19, CTSD, ARPC5L, ADI1, XRCC6, BOLA3, MRPL17, CD9, MCRIP2, OPTN, POLD2, COPZ1, MATR3, OAZ1, ECI2, CAPN2, PSMD3, TNFRSF11B, TANK, PDCD2, CDIPT, AMZ2, ZMAT2, SELENOH, AKR1C3, C9orf78, EIF1AX, RPN1, RTL8C, PTMS, RSU1, RSRC2, MGAT1, COX6C, HSP90B1, CNN2, SSU72, PRKDC, SPTBN1, CEBPB, PCOLCE, SNAI2, TMEM147, CCDC59, RBM39, SEC13, MRPL47, LRPAP1, PSMD7, C19orf53, PAM, MMP2, COX6B1, PHB1, GOLGB1, POP4, CBX1, FASN, RNASEH2C, PEPD, NTMT1, KLF6, SUCLG2, KHDRBS1, SPAG9, C12orf57, OXA1L, MYLK, ADH5, SNRPE, SIVA1, TMED3, PPP1CA, VPS35, DDX21, CMC2, SMIM11, NUDT1, PPM1G, NT5C, RTN4, COMMD1, CITED2, MRPL12, ARMCX1, PSMA3, EMILIN1, ADISSP, SRSF2, EFEMP2, ROCK2, UBE2J2, SERF2, SKP1, FIS1, PSMB8, CARS2, TK1, TOR1A, PDHB, ARL3, FBN1, MRPL16, NDUFA12, PAFAH1B3, DESI1, HLA-B, RNF213, RBPJ, TMEM230, GPX8, VAMP5, MRPS6, PSMC6, RAB9A, CNIH1, TUBB, SMIM30, CSTB, RBPMS, MRPL15, DPY30, TPM3, CHCHD3, YIPF5, COPS4, HIF1A, KDSR, PMM1, IFITM3, SSB, PTP4A2, FN1, B2M, GLO1, ANAPC13, DKK3, ATOX1, YWHAB, TAF7, CTSC, DCXR, COX5B, LAPTM4A, TNFRSF1A, SURF4, NRBP1, PLP2, MRPL3, LDLR, DFFA, SERPINE1, COMMD7, VASN, TOMM20, CEBPD, SYNCRIP, LMO7, DNTTIP1, TIMP2, UQCC3, ZNRD2, PHLDA1, CDC37, SMIM29, SUMO2, UQCRFS1, S100A16, SPG21, CCNL1, MTX2, COTL1, BAG1, NT5C3B, EI24, ATP2B1, PPP1R14B, GNPDA1, MDH2, DUT, YTHDF2, HIKESHI, LAMP2, NPM3, EIF4B, LEPROT, MAGED2, HTATSF1, MEA1, AGPAT2, PRELID1, SERPINE2, FDFT1, ANXA1, LUC7L3, BIRC5, CHCHD5, CAV1, TAF9, HNRNPA2B1, RPAIN, MXD4, IGFBP3, TMED9, MEAF6, ENO1, CCN2, HIGD2A, ACADVL, GSTP1, BRD4, POLR2G, FKBP8, MAP7D1, NUBP2, RAB1A, RTL8A, ITGB1, IFRD2, MGST1, PNRC1, LAMC1, MRPS23, C1R, ILF2, CHID1, PPP2CA, EPS8, HDAC2, ACAA2, ATP6AP2, TPT1, STMP1, TXN2, SRSF9, MED8, POLR2J, NDUFB9, APPL1, PSG5, RILPL2, CTSA, TMEM18, TCEAL8, C12orf75, HINT2, TPD52L2, CDC42EP3, EHD2, EIF3D, CCT8, YWHAH, COX7A2, RBMX, ADM, NAXE, CYC1, RBX1, TUBA1A, SUCLG1, DSTN, SAR1B, SRP72, SRSF3, CNPY2, PXDN, SQSTM1, GOLGA4, FBXW5, DDX17, CALR, SUB1, SNRNP70, PSMC3, LARP6, ISG15, NT5E, DNAJC8, PGLS, PWP1, IFNGR2, SRSF11, EIF2A, PARK7, DERL2, ERGIC3, COL6A2, SAT2, VMP1, MRPL4, FAM162A, TCP1, ZFP36L1, CMPK1, CHURC1, RND3, MYOF, SYNGR1, BCAP29, PAICS, MRPS7, ASAH1, SAR1A, OCIAD1, PGRMC2, CD320, ATP6V1D, NACA, CREB3L1, FKBP2, HNRNPC, ARGLU1, DNAJC19, TUBB4B, GSTT1, NIBAN2, TAF1D, RRAGC, IRAK1, GPNMB, TMED10, KDELR3, UBE2K, CHMP3, EIF1, SLX9, AK1, NDUFA10, POLR3GL, NQO2, MTDH, RHOC, UTP11, STOML2, RGMB, EBP, NRP1, GIPC1, RTRAF, TMEM160, EIF4G1, ACAT2, MACROH2A1, HMGB2, DPH3, IK, PPIC, EHBP1, LRP10, MRPL33, BLOC1S2, CHTOP, MZT2A, STING1, EMC3, PPP1R7, AKT1S1, MMP24OS, PDGFRA, CBX5, MDH1, CCT4, TOMM22, EIF1B, INSIG1, TIPRL, EIF3E, GGNBP2, U2SURP, OS9, BSG, GNAI3, NPDC1, WDR83OS, SMARCB1, RNF181, PRRX2, PSMA4, BANF1, MSN, TXNDC9, LAMB1, TIMM9, CSNK1A1, OLFML3, PERP, DCN, RAB4A, NUDT21, PRPF40A, SLC35B2, SLTM, SPART, MANF, CHPT1, URM1, BUD31, CCN5, TIMM50, RDX, NEU1, VGLL3, CORO1B, RRAS, ITM2B, NUDCD2, NAP1L1, EIF4E2, TMA7, RBM17, FLNC, POMP, ARHGAP18, IL6ST, RAP1A, IGFBP4, PRMT1, PPIG, MAP3K20, LOX, PLGRKT, PABPC1, SNF8, NRN1, PTRHD1, P4HB, RARS1, HPS1, CCN1, PA2G4, MRPL24, NFIC, S100A3, LAGE3, SSR4, RALBP1, SMARCA4, ATP5PO, EMP2, BRK1, UBXN1, JUN, COA6, ZFYVE21, PLIN2, SNRPD1, ILK, CLTC, MRPL32, NME1, PSMC2, MRPL58, PMP22, HNRNPA3, PAK2, TAX1BP1, TMEM123, LUM, VIM, MRPS11, EBPL, THY1, METTL9, TOMM7, HLA-A, MAP4, SELENOS, PLAUR, RRAS2, PCID2, HEBP1, CSDE1, MZT2B, CD59, AP1S2, XRCC5, ZNF32, DAP, KCNMA1, CAPZA2, MTIF3, EIF3F, PLIN3, YWHAE, LRRC59, RNASEH1, SYPL1, CENPW, ASL, CDC42, JAK1, CAT, VCP, EIF5B, ATP2B4, TIMM10, TSPAN5, HSPB1, MYG1, GSTM3, CTNNAL1, GREM2, BNIP3L, YWHAQ, MRPL20, UBE2F, METAP2, PSMA5, EIF3I, DERA, FADS1, SF3B5, CARD19, SAE1, ORMDL2, DHRS7, IMPDH2, DUSP1, MPLKIP, EPRS1, SOD2, PGP, HSPB3, AHSA1, ZBED11, POLR2L, COPS6, RTF1, ANP32B, MLF2, PSMD13, CERCAM, MFAP5, CCSER2, SNX7, CCT2, CCT6A, ROMO1, HRAS, GCLM, H3-3B, DECR1, BAX, BAALC, FGF5, DDX46, ERG28, FAM177A1, FLNA, VBP1, MVB12A, CAST, CD47, XRN2, TCEAL4, ATF4, ZNF511, TPM1, SDHA, RBCK1, PRDX3, NCOR1, SLC3A2, ANKRD12, RTF2, TPM2, OSTF1, EIF3M, RNH1, DDR2, RPA3, PPFIBP1, ARPC5, SNX3, DKK1, MPC2, BCLAF1, STEAP1, TKT, PRDX4, BOD1, LSM5, NOP10, C1orf122, HLA-E, IFT20, FTH1, CWC15, LSM10, SF3B1, DBNL, LMAN1, ABRACL, SRM, FXR1, CKLF, FAM174C, ALDH9A1, ACOT7, ARL5A, RBM8A, PDLIM7, TUBB2A, MPST, BCL7C, UXT, PDLIM2, TRIP11, PSMB2, MYL12A, MPC1, MOXD1, RAB3B, STXBP6, NAE1, PRPF8, HNRNPM, REV3L, ANGPTL2, MGMT, CEP15, NR3C1, ALKBH7, NOSIP, BAD, UBE2E3, BLVRB, PSMB5, EEF1B2, YIPF3, ARID5B, SPATS2L, TAGLN2, AP3D1, MRPL18, ACTR1A, YBX1, ERGIC2, LGALS1, EIF4A1, GLRX5, AOPEP, ANAPC15, SEC61G, MYL6, ZNF706, TMEM50A, ZNF593, TCEAL3, PCBD1, DDAH2, NDUFB7, PLEKHO1, SH2D4A, PRR13, MRPL41, PTPN11, CD151, ERH, SPTSSA, GPC1, PNN, ATP5F1A, RTCB, ZNF106, G6PD, CRTAP, PMVK, GRB2, IMP3, CIB1, NDUFB5, MACF1, PEA15, OAZ2, NDUFA13, GADD45GIP1, POLR2E, PSME2, SRRM1, C1S, GPX1, APEX1, MED10, ALDOA, SUMO1, VAPA, MAP1B, EEF1D, ACTR3, EMP1, ETFA, CXCL12, HMG20B, ERCC1, BABAM1, CRELD2, SON, CFL1, ERLEC1, DHX9, MVD, LSM2, CDKN1A, HDGF, COL8A1, SCCPDH, CCNI, RGCC, PPIA, NDUFA1, MYL12B, EMC6, BTG1, RNF7, PLEKHJ1, IMP4, AK2, CHCHD1, FCGRT, ERP29, PHAX, MGST3, CHCHD2, LLPH, RALY, SNX17, SH3KBP1, ZDHHC4, RCN3, GYPC, GABARAPL2, MRPL51, SH3GL1, SH3BGRL3, THRAP3, CLEC2B, KMT2E, SUGT1, FEZ1, SNRPD3, MRGPRF, EMD, MRPS15, SSR1, HOMER3, RNF11, LTBR, FAAP20, FSCN1, CDC123, RRBP1, COX6A1, TRAPPC2L, SMDT1, GRPEL1, THOC7, DYNC2I2, FHL1, ACTN1, NOP56, TPI1, KRT10, GNB2, CHPF, SAP18, C14orf119, TMEM134, SNRPB2, CAPZB, WIPI1, SAT1, SURF1, PSENEN, SOCS3, NDN, SFT2D1, C1QBP, TEX264, CHCHD10, RSRC1, IDH3B, CKS2, TMOD3, HM13, DNAJA1, NBEAL1, ITPA, DRAM1, STC2, TRAPPC4, SMS, ADSL, LAMP1, PCNA, NUCB2, UQCRQ, ZFP36L2, CRIP2, PDGFRB, ODC1, TYMS, TMSB4X, NDUFA6, UBA1, TMEM119, SNRPC, PSAP, AP3S1, CBR3, GNG5, S100A11, EIF5, GLRX3, TECR, EIF6, CTSB, ANAPC16, DPP7, FOS, DPM2, SUPT16H, ILF3, ZYX, ID1, CD2BP2, SLBP, RAN, DSEL, CD81, IFITM2, HAX1, NEK6, EIF3A, DYNC1H1, NUCLEOLIN, TNFRSF12A, MESD, FBLN5, TUBGCP2, MRC2, DPM1, RBM42, AKR1B1, CCBE1, DHCR24, DNAJC15, HEBP2, ATP5MK, PLD3, GTF3C6, SEPHS2, IFI16, DNPH1, EEF1A1, SMC3, TPBG, WDR45, HNRNPK, AKAP12, NAP1L4, TUFM, SEC11A, FLII, DDOST, QPRT, AGTRAP, KIF1B, BAZ1B, TUSC3, TOP1, CCT5, PCLAF, ATXN10, TXNDC17, ELOVL1, PTX3, HARS1, GTF2F2, SDCBP, TMEM126A, NDUFS3, COPS8, FKBP3, NSMCE1, COL1A1, AAMP, MGLL, PSMF1, VPS26A, UBE2L3, PTGR1, OSBPL8, IPO5, NDUFV2, MRPL52, PMF1, NANS, NIFK, TMEM243, RANBP1, SLIT2, ATP5PF, BTF3, IGFBP7, CYB5R3, MIEN1, RAB18, CLEC11A, NDUFAF3, EIF5A, SRSF5, TMEM9B, PSMA1, ECHDC1, SPARC, BUD23, LYRM4, FTL, ZDHHC3, PFN1, HMGN3, CLDN11, SOD1, SNAPIN, MYO1B, CALM2, PRXL2C, EIF3H, DEK, CTSK, DCAF6, METTL26, SRRM2, RAD23B, SDHB, DNAJB11, UBXN6, COPS9, MED28, TRIAP1, CCT7, NDUFA2, FBLN2, ATP5MC2, SHISA5, PPP2R1A, GOLIM4, NDUFA8, LSM4, CCNG1, SFPQ, CDKN2C, LMNA, EEF1E1, UGP2, COPRS, CST3, RIC8A, SMIM14, NOB1, CMTM6, NEDD8, HTRA1, LDHA, REEP3, FEZ2, GFUS, LTAP1, NUCKS1, APLP2, GLIPR1, EVA1A, JOSD2, PKM, APP, NPC2, NDUFB10, NDUFAB1, NDUFC2, HNRNPA1, UAP1, EIF3K, MSMO1, ATP5PB, PRADC1, BAZ1A, RAB13, SET, HNRNPDL, PNISR, TGIF1, MPHOSPH8, RHOA, TMEM126B, EIF3L, PFDN2, TM9SF3, RBM25, POLR2F, UBE2I, PDIA6, CDKN3, FHL2, ELOF1, SNU13, UBC, SH3BGRL, EIF4A3, PSMB1, ECM1, LITAF, ISCU, ARHGAP29, THBS1, FGF7, ISLR, POLR2H, COX7A1, CYSTM1, SVBP, PSMC5, C1orf21, ACTN4, DNAJB6, COMMD6, FDPS, UBE2L6, PPCS, CTNNA1, LRP1, HACD3, ADRM1, HNRNPD, CORO1C, TPGS2, FUNDC2, MORF4L1, COPS5, LY6E, ATP5F1E, UBL5, SEC23A, NR1H2, STMN1, TAGLN, COX4I1, MRPL21, CCDC90B, RUVBL1, HNRNPU, HMGN1, PSMD6, KXD1, NELFE, ANKRD28, PCMT1, HERPUD1, TNIP2, VPS29, CTTN, DDX5, GLRX2, FOSL1, UQCRH, HSBP1, CBR1, DEGS1, HSPA9, BEX3, SYF2, CCDC50, RSL24D1, PIH1D1, LACTB, CUTA, MRPS18C, UPF3A, SPAG7, SNX6, SGCB, ANXA2, TCEAL9, ANXA7, TPR, MYL6B, ABL2, CLIC4, NME3, CAP1, MRPL9, MT1E, TSPAN4, XBP1, SEC62, HSP90AB1, BBLN, BLOC1S1, PSMB7, JAGN1, BCAS2, RRP7A, SRSF4, PSIP1, STX8, MPV17, SEC61B, MRPL40, CENPF, MED4, CCM2, MRPL55, CCDC25, TSSC4, CALM1, NHP2, PTRH1, PUF60, HSD17B10, PSMB6, SELENOW, PCBP1, LHFPL6, TEN1, CACYBP, KPNB1, TMBIM6, MPZL1, HNRNPR, CAMTA1, ZNF580, STRAP, BRMS1, RTN3, ARPC1B, TRA2B, PNKD, SERINC1, CCT3, SNRPA1, MTCH2, TMEM14C, SRP14, CBX3, HLA-C, EBNA1BP2, FUS, APRT, HNRNPH3, ELOB, ZFAND5, PIGT, PABPC4, OXLD1, NSRP1, RAD21, MYL9, FKBP1A, MARCKS, PDIA3, PSMD8, VAT1, TIAL1, NENF, GPX4, MRPS26, METTL5, HTATIP2, IER2, PSMD14, WDR1, CYBRD1, S100A10, DCUN1D5, AP2S1, KIF5B, SNW1, OST4, NUDT5, CCND1, PSMD12, DCBLD2, SNRNP25, HSP90AA1, FSTL1, EMC8, COX7C, ARL1, SCPEP1, ARF4, TGFBI, PPP4C, CLTB, G3BP1, BLVRA, SCAF11, ATG3, GLT8D1, DNMT1, DDX18, ADK, GNG11, TMED1, EWSR1, SSBP4, SRSF7, MMP3, AHNAK, NDUFA11, RSRP1, ACAT1, NPM1, CAMLG, SPCS3, TMEM98, TUBA1C, EAPP, CCDC85B, UBE2B, SLC25A39, COA1, COMMD4, TBCA, MRPL28, MRPS5, ST13, CPNE3, EMC7, SWI5, TBCB, IFT25, ZC3H15, TGFB1, HACD1, CIRBP, MVP, RAB31, WDR18, SNX9, MT2A, AIMP1, NQO1, UBXN4, TTC3, SF3B2, ESD, SERP1, SGCE, GLUL, SMC4, TM2D3, CD44, PPIE, NDUFB11, YBX3, FBXO7, TMCO1, VPS25, AHNAK2, MYC, MRPS34, DGCR6L, PSMG1, TPGS1, TMEM208, PDXK, EIF4A2, CCDC80, CD109, HEXA, POLD4, DYNC1LI2, ATP6V1E1, ARHGDIA, CFDP1, SSR2, SAC3D1, STK17A, CZIB, TIMMDC1, COL3A1, MFF, BTF3L4, TFDP1, EMP3, VTI1B, SKIC8, CINP, MRPS10, LRRFIP1, CYB5A, ATP5ME, EID1, SDHC, PDCD6IP, DRAP1, EIF3B, ECE1, DDX1, LSM3, NME4, ACTR2, CNIH4, CDC42EP2, SERPINH1, AAMDC, COMT, MGAT4B, KDELR2, PCYT2, SLC38A2, SCD, UQCRC1, OSR2, CPNE1, PTMA, FUCA2, FOSB, ATG101, SEC31A, PXMP2, LAMTOR5, TXNRD1, ATP6V1G1, ATP5MC3, EIF2AK4, TMEM59, BMERB1, EXOSC7, ARFGAP3, TUBA1B, MALSU1, APMAP, ISOC2, TUBB6, PTGES2, ANPEP, TRIM28, RAB34, NOL7, ITGB1BP1, MMAB, ECHS1, U2AF1, GUK1, AP2M1, BRI3, HSPA4, DAD1, LSS, KARS1, VKORC1, SLC25A3, ACTB, MIF, ADIRF, TGFB1I1, UQCR10, COX7B, PSMD4, S100A4, ATP5F1B, TAX1BP3, TERF2IP, ELAVL1, LAMTOR1, NDUFV1, MRPL11, SDF4, CAVIN1, GAS6, ATP5F1C, SLC25A5, UACA, ACOT13, MAP2K2, SELENOM, SLC9D1, MXRA8, MRPL22, SLIRP, PGK1, PTGIS, BUB3, PHYH, PARP1, NTAN1, DGUOK, HDLBP, UFM1, AURKAIP1, RNPS1, MMP14, HSPA5, ARPC1A, RBBP7, TWF2, TMSB10, ID3, SCARB2, PPIB, TMEM179B, SLC25A6, SMIM26, KPNA2, ATP5MG, SPON2, CRABP2, NUPR1, ATP5IF1, SNRPG, MKKS, GRSF1, BZW1, RAB11A, SDC2, HMOX1, GRHPR, GNAS, TMEM248, ZNF207, PHACTR2, VDAC1, GRINA, COX20, DPP4, ZC3H13, NAA20, FAM114A1, NDUFA9, ABHD14B, CNBP, DAB2, DTYMK, PRDX5, STOM, COPB2, PFDN5, HMGB1, PTTG1IP, ERI3, SYAP1, DYNLT3, CLIC1, CTSL, TUBG1, MRPL34, PODXL, PTGES3, SP100, TMEM106C, COA8, P4HA2, IQGAP1, GGH, YIF1B, TMEM258, MRPS33, RHOBTB3, DBI, IKBIP, BLOC1S4, VDAC3, PSME1, MORF4L2, ZCRB1, RNPEP, SARAF, RAC1, EIF2S1, CCDC34, DCTN3, ETFB, HMOX2, RRAGA, ADAM9, PDCD5, PCYOX1, IDH3G, JUNB, TXNDC15, ARMCX3, TRAM1, TUSC2, ATP5MJ, MAD2L2, COX16, TCF4, QSOX1, NSFL1C, CAPG, PDAP1, AKR1C1, GREM1, DTD1, SDF2L1, MYH9, CARHSP1, PSMB3, LOXL1, LARP7, TXNL4A, FLOT1, IFI27L2, UFC1, EIF4H, RBFOX2, CLIP1, COPE, FIP1L1, TXN, DHX29, COPS3, TFG, NDUFB2, JTB, MICOS10, GLRX, HSPD1, TSC22D4, MRPL13, ARPC4, PSMD1, PLAC9, KANK2
